Paper: PMC9515487
Source: Rummagene, which extracts columns of genes from supplementary tables. Genes are given as human symbols even where the study used another organism, and not in the table's order.

Column: Table2.DOCX-0-CRG
Caption: Click here for additional data file
Genes (9): PDHA1 MTF1 FDX1 GLS LIPT1 CDKN2A LIAS DLAT DLD
